Paper: PMC7670579
Source: Rummagene, which extracts columns of genes from supplementary tables. Genes are given as human symbols even where the study used another organism, and not in the table's order.

Column: bsr-40-bsr20201734.nxml--PRIGs
Caption: including SLC10A2, CXCL3, NOX4, FABP4, ADIPOQ, IGKV1-33, IGLV6-57, INHBA, UCN, VIP, NGFR, and TRDC (**Table 1**)  PRIGs (multivariate Cox regression analysis) and prognosis model coefficientSLC10A2CXCL3NOX4FABP4ADIPOQIGKV1-33IGLV6-57INHBAUCNVIPNGFRTRDC
Genes (9): INHBA, CXCL3, ADIPOQ, FABP4, UCN, SLC10A2, NGFR, NOX4, VIP
